Paper: PMC3922429
Gene lists read by software from the paper's tables and supplementary files (Rummagene). Names were converted to human gene symbols, whatever the organism studied; row order is not kept.

Column: 1743-8977-11-8-S1.docx-5-
Caption: were daily fed a bolus of SAS or NM-202 at three different doses, namely **1**  Additional file 1Intended and actual silica exposure doses (Table S1). Silica (in the nano-size range) content in large intestinal contents after 28-days of exposure (Table S2); Body and organ weights after 28-, or 84-days of exposure (Table S3-4); Cytokine production by proliferating B- and T-cells, isolated from the spleen and MLN after 28-, or 84-days of exposure (Table S5-8); Incidence and severity of fibrosis in the liver of animals exposed to SAS or NM-202 for 84 days (Table S9); Gene expression in liver of animals treated with SAS or NM-202 for 28 or 84 days (Table S10); Composition of the juices for the in vitro digestion model (Table S11); Gene sets used for gene set enrichment analysis (Table S12); SEM-EDX characterization of SAS and NM-202 in the feed matrix before and after digestion in vitro(Figure S1); Systemic and immunotoxic responses in SAS and NM-202 treated animals (Figure S2); Quantitative histopathological evaluation of jejunum from animals treated with SAS or NM-202 for 28 days (Figure S3); Methods, XPS characterization  Click here for file
Genes (5): IL10 IL13 IL2 IL4 IL6
